Paper: PMC9298022
Source: Rummagene, which extracts columns of genes from supplementary tables. Genes are given as human symbols even where the study used another organism, and not in the table's order.

Column: CYTO-101-21-s002.docx-10-Antigen
Caption: (EmbedSOM) algorithm [20]. Expression pattern of markers on individual cell subsets is show in **Figure S8**  Appendix S1: Supporting Information  Click here for additional data file
Genes (15): B3GAT1, CCR10, CD27, CD4, CD69, CD8A, ENTPD1, FAS, KLRC1, KLRC2, KLRK1, NCAM1, PECAM1, SELL, TIGIT
